Paper: PMC10954979
Source: Rummagene, which extracts columns of genes from supplementary tables. Genes are given as human symbols even where the study used another organism, and not in the table's order.

Column: 125_2024_6109_MOESM1_ESM.pdf-5-Unnamed_2
Genes (10): ACTN2, TNXB, LAMA4, TNS3, FLNC, MYL6, LAMA2, LAMA5, MYL9, ACTG1
